Gene lists read by software from the paper's tables and supplementary files (Rummagene). Names were converted to human gene symbols, whatever the organism studied; row order is not kept.

Genes (1940): SHCBP1, LTBP2, FAM53C, HPCA, BGLAP, HSD17B11, EMB, LRRC58, PLXDC2, NSMCE1, KIF15, SNED1, GRK6, CENPL, IFT38, RNLS, RAD18, LEPROTL1, PARD6A, TAGLN, STRBP, DBF4, CD300LD, STARD3NL, LHPP, CITED4, ACE2, KRT83, UBR7, ZNF423, TTLL6, DENND5A, GRAMD1C, MOB4, UMAD1, BRSK2, ADAM19, HMGA1, SMIM5, SNAPC2, FBXL17, KCNG1, WARS1, PARD6B, NTAQ1, LOXL1, SYT1, BMAL2, IL36RN, SERTAD4, SYNE3, SCN2B, PRIM2, DPYD, PEMT, LZTS1, PXK, NTM, KNTC1, CNTLN, SLC35G1, TEF, CCN5, LBP, WASHC3, PID1, AS3MT, RFX5, FAM216B, TLE2, KLHDC7B, SCCPDH, ADA2, CEP15, TMEM200B, TWIST1, KHDC1, TMEM182, SASS6, RIBC2, C9orf40, HDAC1, CTTNBP2NL, ASPHD2, BBIP1, BDH1, SORBS2, XRCC4, EVI2B, C4orf46, KCNE4, SLITRK4, EVI2A, SCN1B, XTBD1, GEN1, TACC3, C6, MCM6, ACOT7, OMD, SPECC1, CFAP20DC, LARP6, RASL10B, MROH8, PNLIPRP3, IRF4, BATF3, SEPHS1, RECQL4, ZCCHC24, ST6GALNAC3, MILR1, TMED10, FAM120AOS, CBX2, TIPIN, KLF15, COMMD1, BLM, STMP1, DACT1, IL17D, GNG12, RIMS3, C1orf21, FTL, MTHFD2, SLC66A3, USP46, ETS2, LURAP1, ICA1L, PIM1, HSD17B6, TTC28, BDH2, FBLN7, KLRC3, NXT2, GTSE1, GFOD1, YPEL1, AMBP, NUF2, PHF21B, PKMYT1, CHTF18, HES4, LAGE3, ADIRF, TDRKH, SVBP, TSPOAP1, NKAIN3, MSRA, RIBC1, ITGA10, GOLM1, H4C16, CCDC15, TFAM, RSPO3, CCDC18, MEA1, NDUFA12, COA3, WDHD1, MTAP, PDE1B, KIT, ATP11A, DHFR, KAZN, UBE2E3, PLK4, BPI, CTNNA3, SRBD1, H3-3A, ADH1C, H3C10, TMED8, SLC35A5, ABRAXAS1, ZNF619, NECAB2, PIMREG, EMP1, OSBPL10, CISD2, ATPSCKMT, CAPG, S100P, LYPD6, SELL, H4C12, SULF1, SFRP1, F2R, SH3BGRL2, ZFP1, SAE1, GNPDA1, ORC6, SECTM1, FAABTP, TICRR, PLIN2, SRR, KLHL23, NSD2, TRDMT1, KANK2, GINS4, ZNF184, PNMA1, SKI, ADH5, ADD3, MCUB, RAD51AP1, MUC1, YWHAQ, PHF6, ECM2, H3C8, ADAT1, LDB2, OR4C11, PNPLA5, BMF, TMEM26, FURIN, FOXP1, ALPK1, NCKAP1L, FAM20A, KRT7, USP13, GGT5, ATP8A1, WIPF1, PLEKHH2, KIAA0513, ZZZ3, TMSB15A, KLF2, E2F5, FAR2, SERBP1, ADAMTS17, VLDLR, MCUR1, EXOSC8, SANBR, DTD2, FCRL6, CTSV, CENPM, NPY1R, H3C12, RGS14, IER5L, TASOR, CLGN, RBP4, H2AC12, FCGR2A, MAPT, RNF182, FMO3, CKS2, BRME1, DLG3, BLVRB, ZSCAN31, INHBE, PTPN14, SMIM10, FAM110A, COQ10B, H2AC16, AP1AR, FAM43B, CA13, STRA6, FPR3, MELK, IFTAP, GPR65, ARHGAP44, MFAP4, VEGFB, BARD1, ABCC6, ZNF165, CEBPG, POLD3, MYO15A, HYDIN, NUSAP1, ST3GAL6, RARRES1, MED22, RBM38, KREMEN1, GPNMB, RGMA, LRRCC1, H3C6, ZNF706, ERN2, TRMT5, PROC, ALG9, EFNB3, CEP72, MALRD1, FANCA, ANGPT1, DEPDC1, RBBP9, DCK, LETM2, H2AC20, B3GALT2, CTNNAL1, LMTK3, KIAA1191, SPAG16, CEP57, ABCA8, PIGK, ANK3, CABLES2, FPR2, LYPD6B, SLC9D1, NXPH4, CCDC172, CPNE2, AURKA, DCAF12, FMO2, SERPING1, GPD1L, NSMCE4A, AASDHPPT, FN3KRP, GLO1, KCNS3, DNAAF4, CDKN2D, SPATA4, WDR86, KRCC1, OST4, SGO1, NUPR1, TRABD2B, GJC1, RALGPS2, GLRA3, SERPINE2, SLC30A2, ARV1, PLAAT4, CHRDL2, DENND5B, DTYMK, H3C15, PKIG, RIPOR3, CCNB1, CGAS, RFC5, RHOBTB2, ELOVL7, RANBP3L, ITPRIP, APOE, STAU2, FDCSP, POLQ, S100A3, FANCL, SMC1A, RORC, MCM3, C1GALT1, ANLN, PRKAA2, KLHL13, CKAP2L, TMEM237, LYRM1, ABCC9, TFB1M, ZNF426, BRD3, ZBTB3, BACE2, DEK, ALDH1A3, H3C3, ITM2C, CDCA8, DAPK2, HLA-DRA, PABPC4L, CIDEC, FAM81A, KRT18, CENPP, ZNF385D, CDCA2, EXTL2, CKAP2, KIF20A, PIP5K1B, PSMC3IP, SPINK2, MORN3, PLS1, MBOAT1, GKAP1, FOXC1, PTN, CMKLR2, HINT3, B4GALNT1, C5orf34, GALNT16, IQCK, TGFB1I1, FOXG1, ANGPTL5, TNIP2, SPTA1, TPD52L1, C1RL, MANEA, SERPINF1, H3C2, ULBP3, NFIB, HTRA3, NCAPG, HAUS1, PDE4D, CDON, OR2J2, MKX, PRPS2, WDR4, GABARAPL1, BLK, KIAA0040, ATAD5, KLHL7, C5, STK33, STAC2, BCKDK, PHGDH, KIF11, CENPW, ZNF511, XRCC3, KRT222, TGIF1, RFC3, ERLIN2, LPP, VAT1, ITGB3BP, ARPP19, PCDH10, CCDC69, SELENOP, TLR1, FBXL5, CMTM3, TPM1, IDNK, CGNL1, ICMT, ZNF639, KIF22, SAXO6, ORC1, CBR3, MYB, CENPE, PXMP2, POC1B, DEF6, E2F1, APOC1, CAMSAP2, MEOX2, ODAD4, TAGLN2, RPS6KA3, TFDP1, NEK3, LIPC, PRDM16, LEPR, VMA21, RRM2, PCED1B, HEY1, RAD54B, TOP2A, COMMD10, CFI, LSM4, SUB1, EMC10, PLCL1, OIP5, HMGN1, KCND2, H3C13, PLIN4, EXOC7, PCK2, PTTG1, KIF14, MIMS1, PLSCR1, STAT5A, OGG1, SYCE3, MAP3K20, LAMA2, NEK2, POLE2, DBP, SH3GL1, HLA-DQB1, SLITRK3, FANCB, CCDC102B, CLPSL1, STRADB, STK38L, DYNLT5, ANKRD40, PROK1, ACER3, EFNB2, ATE1, FUT8, PLPPR3, SERPINA3, DNAJC22, NRXN1, IFITM2, CCL26, BCL2, NPFFR1, PF4V1, C15orf62, PCYT1B, TRIM63, FANCG, MT1G, DMC1, MTTP, KIF23, PALM2AKAP2, MMGT1, SMOX, LGALS3, TMPO, AFF2, CISH, SVIP, PDGFRL, NRM, TRIML2, RELN, TRIB3, SLC16A5, ARID5B, COMMD7, CDH1, TSPAN6, ANKH, PBK, HHAT, ADGRG2, FAM161A, CCSAP, TUBB2B, DUSP19, ZNF214, GALNT4, VEGFA, ZDHHC12, H1-4, ZGRF1, LRRC42, MRPL23, FOXM1, MAZ, CENPU, JAM2, GOLT1A, FAM111A, SPATS1, APOBEC3B, NAXE, EXTL1, BACH1, BTF3L4, ALS2, NTNG1, MTBP, ZNF641, GSTM4, RXFP1, EMP2, ELANE, NCOA7, LCORL, ZNF362, RGS5, CYP4X1, SCN9A, ARHGAP25, ZNF701, MKI67, INMT, SERPINB8, HAPLN1, CHN1, ADGRG1, RAB37, KCNT2, CENPO, GUCY1A1, YAE1, HMGN5, SPAG5, GLI1, MFAP3L, PACSIN3, MEX3C, MTHFD1L, DTNB, LTF, H4C5, KLRC4, JAM3, ADM2, ATG4C, MZT2B, CCL28, CCDC59, FGFRL1, ATP6V0E2, ERI2, SFTPB, TET1, SERHL2, WDR31, ZNF428, SPRY1, EME1, SAMHD1, UHRF1, PRC1, ALG10, INCENP, CDC25C, APOL6, POFUT3, ANKRD13A, GRIA4, RAB27B, ICOSLG, OR7E24, RCC1L, HDAC4, CD302, HSBP1, ZDHHC2, LARP7, PDGFC, SDR42E1, ZDHHC23, COX20, EHD4, TMC5, MSC, LRRC8C, ASNS, H2AC17, C8orf34, BNC2, TNFRSF19, NCOA1, ESPL1, CHCHD6, RAB33A, OAZ2, ANO6, PPL, HJURP, ABCB5, TNNT1, CDKAL1, CCDC71L, DYNC2I2, ARAF, SMIM13, KCNJ15, TIMELESS, DNPH1, UNC5B, MFAP2, ZWILCH, EPHB6, SLC6A9, LMNTD2, EIF4E3, H4C4, H4C11, SLC2A8, PLAC9, RNASE4, CLSPN, TNPO3, EHHADH, SPON2, SKA1, KIF9, MESP1, CCDC68, MMRN1, RADX, KIF20B, CHEK1, ITGA4, MYL6B, SCRN1, SIRT1, HYLS1, LIN9, UBE2S, MED9, RGS21, BRCA2, TNFRSF10C, CAMK2D, TMEM160, H6PD, VWA5B2, PSPH, DARS2, NRAS, APOLD1, TANK, UBTD2, HOPX, ERCC6L, ANP32E, THAP5, UBXN2B, BBOX1, RAB36, OLFM3, ADCY3, HAUS4, ATF4, PCDH18, GBP5, PDCL, TMEM18, FRY, ANO3, TCF7L1, ABHD13, RBL1, CEP78, DCSTAMP, SGO2, VIT, H4C15, AUNIP, ISOC1, HADH, CFAP91, TMT1A, POLE4, MMP11, DTNBP1, FAM133A, NRSN2, H2AC15, GMNN, SACK1D, B4GALT5, MLPH, H4C9, SNN, BPGM, H2AC13, KNL1, SLC26A4, UBXN2A, ZNF420, CLDND1, SPX, ZC3H6, FGD4, USP54, KCTD15, ARG2, CYREN, TEDC1, ARHGEF12, KIAA0232, CACNA1A, CDC45, KIFC1, HGH1, MDK, PLXND1, XKR5, CA9, DOCK7, DAZAP2, CENPA, MLF1, VWDE, MXD3, WDR76, ZNF730, ERH, KLF5, SDCBP, ALG10B, GYPC, TEX30, MYZAP, CEP128, CDCA3, SHISAL1, TMEM79, PKIA, MSL3, SCAI, RASSF9, ITGBL1, FBXO5, GBP1, PRRG4, KCTD5, CIB4, C14orf93, CKS1B, STK31, RHOBTB3, CSF1R, ERI1, VCAM1, HNRNPA1L2, HNMT, PSMA7, TFPI, PRKG2, NUDT15, FOXB2, CPNE9, BUB1, KCNB1, TADA3, JPH4, ID1, FAM162B, FUNDC2, SUSD5, TOR4A, CABCOCO1, SMIM29, ZC2HC1A, GSKIP, MAGI2, SLAMF7, ARL13B, ATL1, GPR137B, TROAP, SLC25A10, APOBEC3F, OPN3, CEP55, ZNF100, DNLZ, DNAJC6, LRTOMT, TIMP3, TAMALIN, ZSCAN16, RFPL4AL1, FMO5, SPA17, PLPP3, WDFY1, CCDC181, CNP, MCTS1, HOGA1, OR6Q1, CENPF, ALG14, ARHGAP6, LCA5, FKBP1B, KLHL10, SORT1, NDST2, UBE2I, JAKMIP2, SLC39A4, MAFF, ABHD1, POLR2E, LPAR4, GULP1, IL26, NUCKS1, ITGAX, CCSER2, BLOC1S5, ARHGAP11A, STIL, YEATS4, HEBP2, ZNF22, CLYBL, SFR1, FZD1, TMEM130, KCNJ8, KNSTRN, SLC16A12, PTGER2, APPL1, CENPN, RBPJ, PRADC1, TRIM47, MSRB1, STAMBPL1, SLC7A5, PENK, BCL2L12, PECR, PASK, C8orf88, TCN2, FRMD3, MCM9, LMO7, KLRD1, CYSTM1, MNS1, LANCL2, ZBED3, UBASH3B, RIMKLB, BRD3OS, TLK2, CDKN1C, KIF2C, SNTB1, PELI2, CTPS2, NPAS2, FANCE, SMIM14, NDC80, NUDT17, ARHGEF5, ZNF181, ZSWIM5, FGF21, ASPM, SNAPIN, WWOX, HNRNPA1, EMCN, RAD54L, HASPIN, PDE4A, AP1S2, CALCRL, TEK, NUP37, GMDS, MGP, IL17RD, WDR62, PSIP1, SLC14A1, FCGRT, PTGES, CARS1, ASF1B, PLK1, WWC2, KSR2, RAB15, RBM44, TRAIP, ADH1B, KRAS, SHMT1, CIT, NLGN1, TBCB, NEBL, PCDHA11, SPACA9, H1-0, S100A1, ARAP2, SLC24A3, CHAC2, FANCD2, RDH5, ENO2, CCNF, LAMA4, H3C11, PCLO, EXOSC5, CRIPT, TEAD2, PLSCR4, SPAG1, OR2A7, IRAK2, SDC2, RAB3D, TSEN15, CYCS, CSRP2, GNG2, CYB5R5, LAMTOR5, SLC35D2, RFC4, SOCS6, FANCM, SAYSD1, TPX2, SSPN, DACH1, ARNT2, FCGR2C, DNAH6, SAMD5, CHCHD4, HP, BAALC, MBP, ITGB5, PLP2, TNFAIP6, CIZ1, PFDN4, PNMA8A, FABP6, EZH2, SCARA5, LITAF, RPN2, RHNO1, H1-3, CDK1, PLRG1, CCDC77, CELSR2, LURAP1L, ANKDD1A, H4C6, SPPL2C, TMED2, COL21A1, P2RX7, ADGRL4, PAQR4, CDK19, NUDT3, RHOU, CREBL2, DCDC2, SLC7A14, BEND6, GSTCD, BRIP1, LMNB1, FEZ2, HSBP1L1, RAD51D, IL37, ZNF766, SYTL4, EPDR1, FUNDC1, PRR11, WTIP, SDHAF3, CPS1, HAUS5, ATAD2, CA12, PTX3, BIRC5, ACTG2, LBR, RASSF2, C1D, TOP6BL, C18orf54, TMEM268, LILRA5, BNIP2, GTPBP6, TMTC2, PPP3CB, PKP3, EXD2, DBNDD2, FAAP24, SPTLC3, MNAT1, ING3, MSRB3, LONRF1, ZNF664, SYPL1, TMEM171, RABEP1, HLA-DMA, CHRNB1, CDH12, NIBAN1, H3C4, MMD, TMEM106C, ZC4H2, ESR2, NDUFAF3, SPTBN1, ZFYVE21, TTL, TMEM141, UBE2D4, PAPPA2, AUTS2, GSPT1, PAQR5, GSC, TMEM231, IAH1, ALK, FAM169A, ZNF879, H4C1, LIPT2, KCNMB3, AMIGO2, PSRC1, MCFD2, ZNF718, FDXACB1, DIMT1, RBP1, C1QL4, PADI1, PPP1R36, ULK2, AFAP1, CD9, PNMA2, TYMS, PHF19, RAD51, H3-3B, SNX6, FBXO36, OPLAH, HRK, MCOLN3, EPS8, PTPRN2, APOL4, CLEC12B, DEPDC1B, E2F8, SAMD15, LTBP1, DBNDD1, CDKN3, NTNG2, C16orf54, ST8SIA4, MASTL, IL20RB, CCDC150, DISP1, SLC3A2, SNAPC1, HAUS8, TYRO3, ANKRD30A, FBXO43, BEND7, CENPI, TMEM116, GBGT1, DSCC1, PKN3, CTH, PDGFRB, RBBP8, XYLT1, BLTP3A, NSL1, SYT7, ASPN, ECT2, AURKB, CC2D2A, MTFR2, TEDC2, CDT1, ADAM17, TBL1XR1, CCDC190, CLIC4, SRRM3, ANP32B, TWSG1, H1-5, SCARA3, SENP1, SPARCL1, CCDC121, ARPP21, ITGB1BP1, PFN4, CPLANE2, MAD2L1, TIMP4, AKAP7, CCN4, TCEA1, RTN4RL1, CFAP119, CXCL8, CYP4F11, LYRM2, PELI3, CRYM, RGS18, RAB23, CDK2, TMEM233, TCF19, JDP2, GGH, DDIT4L, H2AC14, FBLIM1, NMI, F2RL1, NR4A2, CBS, CTSC, UBE2C, MND1, POC1A, PRIM1, C21orf58, INTS7, RAPGEF5, NMU, UQCRH, FEN1, YWHAH, ERAP1, AIF1L, GLCE, H2AZ2, SPC24, CCNA2, VWA5A, ESPNL, RFC2, MACROH2A2, SEC62, ADH1A, PSMB6, SSX2IP, SRXN1, KHDRBS3, FBLN1, SLC25A23, GAS2L3, HCFC1R1, RAB39B, METRN, CENPH, RAB6B, METTL18, GINS3, GSG1, GLRX2, RPL39L, CIP2A, CYB5R4, IGFBP2, NCAPG2, S100A4, PDLIM3, SKA3, TRAPPC2L, DESI2, RETREG1, LRP1B, E2F2, ZNF74, FAM107B, TAX1BP3, CHRNA5, SHLD1, DDAH2, SLC7A11, TENT5B, ABLIM2, ABCA6, MCM4, ARSJ, MITF, CCDC171, MOB3A, CNKSR3, GSTM1, CCDC85A, CCNB2, HELLS, CADM3, CRIP3, RTKN2, LHX2, RXRG, FAM8A1, FCN2, H4C8, CALHM6, RFESD, AZI2, GRIP2, PHOSPHO2, STX18, TK2, TK1, FMO4, COXFA4L2, RNFT2, CMTM6, DTL, PTGS1, SPIN4, KYNU, AHNAK, DYDC2, LDAF1, PDZD2, FGF1, TCEA2, LRRC32, BORCS7, SKA2, GPR85, HOXA7, APOM, H4C13, SLC39A10, DERL1, LIN28B, CHMP2B, ISLR, SHMT2, SPDL1, MSRB2, GTF2I, SUMO3, H2AC4, SPC25, DSN1, SPRED1, C1orf167, EMP3, FBL, ATP8B3, FAP, MAPRE2, RRAGC, CT47A11, SNTA1, OR1I1, ESCO2, LMBR1, SLC8A1, FUZ, C1QL1, CPSF2, PRKCB, GSR, IGF2, HNF4G, PRXL2B, AMTN, CMTM8, COL8A2, KLHL5, FBXL2, PMF1-BGLAP, PLEKHA4, ZNF695, BUB1B, ZNF738, CHAC1, TP53I11, LMNB2, APOC3, NOX4, RDM1, DCLRE1A, CIB2, SMIM45, CENPQ, ANK2, S100A6, NME5, C1orf56, ZNF618, LIMS2, GPC6, STK32C, PPDPF, DRC12, PEG10, SLCO4A1, FOXI1, MTMR2, RNF125, DPH6, FAM111B, PARPBP, CCDC30, COMMD2, FAXC, HSPA2, GTF2A1, ADGRA1, P2RY8, DMKN, ASAP3, STK17B, CNTNAP3B, ZWINT, CATSPER3, MMP13, LSP1, DMAC2, MIS18BP1, PTPN9, PCSK1, ETV1, ALMS1, SHISA5, CBX5, FRMD5, NEMP2, PAIP2B, ARHGAP11B, ZNF670, CERS2, OR8B8, LRRC8B, CTDSPL2, AHR, OPRD1, H2AX, PHF5A, NRGN, RHOQ, SMC2, IQGAP3, AGPS, LUZP4, HDGFL3, CAMK1, GPRC5A, ARL2, MARCKSL1, CKLF, KIF4A, CCNE2, DHTKD1, ZPLD1, OSMR, RCAN3, ITPRIPL1, FOXD1, NUDT6, RNASEH2A, PTGIS, H3C1, GINS1, CILK1, PTTG2, SPATA6, C17orf58, SLC23A2, ITGB4, CA5B, SLC27A5, LAMP2, GPR137C, BMP4, RPS6KA6, TRIP13, MSANTD3-TMEFF1, EID1, STXBP4, PRR29, MCM2, SEC22C, USP1, H4C2, CDK14, IL7, FABP3, PIR, GPC3, CHRAC1, FYTTD1, ST6GALNAC2, MESD, ZFP2, ZNF180, SLX1A, LSR, TLE6, TAF9B, CAMK2N1, FAM241A, CXCL6, IMPA2, ACOX2, CDC42EP1, MCM7, TM4SF1, CAVIN3, SAMD12, ADTRP, PSAT1, FANCI, SLC37A3, RNASE6, IL6ST, THBS4, VCF2, RASGRP2, H4C3, PAX6, PCBD1, DAND5, NHSL1, HOXB13, NR2F1, PF4, NEURL1B, TMEM170B, CDCA7, PLCB1, CREB3L4, HLA-DPB1, ACVRL1, SUV39H2, RNASE2, CFD, TOM1L1, NDUFC1, UBE2T, ARHGAP15, RAB32, RAG2, SH3D19, SERAC1, ELOVL4, HMMR, RUNX1T1, NR1H3, PMF1, CHAF1B, CDK4, EXO1, USP22, CRIP1, CFAP68, H1-10, YJU2, DCLRE1B, MRPL48, GPT2, FBXO17, DRC10, DPPA2, SLC12A8, CNN1, GPR161, ATP6V1G3, H3C7, PEX19, CCNB3, GAD2, MIS18A, SALL2, CAMK1D, TTK, TNFSF12, PRTFDC1, FRRS1, HTN3, COL6A3, SMIM19, VSIR, ASAH1, SMAD6, H2BW2, PRMT6, IL21R, CCDC74A, KIAA1614, CDH15, SPRING1, CCDC34, PCLAF, STN1, CTAGE1, KIF18B, CNRIP1, CNTN5, HOXA10, USP3, CCN2, PAIP1, PI16, UPP1, EFCAB11, CDC7, HMGB1, VRK1, ZNF541, IMPA1, RAD1, SUV39H1, EGR1, ZFAND2A, CLXN, HDDC2, COL8A1, PCSK9, PDIK1L, HIRIP3, METTL4, C2orf72, PRRX2, DMTN, GPR160, RNASET2, NALF1, GNA12, PGM2L1, ECI1, ASNSD1, LOC102723475, REPS2, DLX4, GCOM1, MCTP1, ULBP1, PTMA, CNTNAP3, NME4, SYNE2, TXNDC16, RMI2, EEIG2, COLEC12, KRT86, LRFN5, CAMK2N2, NEIL3, CCDC141, CDC25B, EXOC6, AGPAT3, CTHRC1, ALPK2, EIF4EBP1, SOX4, ZNF880, THAP8, HAUS2, HMGB2, CHD5, RPH3AL, CLCN4, KCNE3, EPHA3, MTPN, POLE, EPB41L5, HAX1, FGF13, ATP6V1D, ZBTB42, MDFIC, TMEM54, POLA1, ADGRA2, DIAPH3, TAGLN3, CEP41, ZNF708, BRCA1, TMEM98, ODAM, MMP16, GNAZ, FIRRM, CNBP, C11orf58, MAT1A, CPLANE1, GIMAP8, MAD2L2, KLF10, FANK1, LSM5, HOXB2, KCNN2, DYNLRB2, STX2, SLA, NPY2R, RACGAP1, DNALI1, HSD11B1, CD164L2, FANCF, VEGFC, DDIAS, RPA3, NCAPD2, MCM5, NUBPL, NFATC1, MAN1C1, POU6F1, CNR1, SLC44A3, STX7, HMGN2, SPATA21, CFAP97, CLDN23, DHRS3, POGLUT3, LAIR1, ARLN, TBPL1, UQCC2, SUSD2, BBS12, CHRDL1, FOXA1, OLFML2A, HES6, SLCO1B3, AIDA, ADGRB3, GRM1, BRS3, TFAP2D, RIPOR2, CDCA5, AGMO, MZT1, DENND2A, RPS6KA2, PCDHB4, GBP2, RHEBL1, COL12A1, CENPK, TMEM147, SPON1, CDC20, GCHFR, STMN1, KIF18A, PAWR, SAPCD2, ID3, RWDD4, PROS1, CHAF1A, FOXN3, CDKN2C, NHSL3, SLC30A5, SV2B, SLC16A4, KLHL30, MXI1, KLHL24, CDCA7L, MAP3K13, FSTL5, KCNJ3, GLYCTK, DKK2, ZNF367, TPGS2, NID1, CMPK1, DDIT3, EXOSC9, KIAA1217, NAF1, TMEM37, KDM4D, DBF4B, GINS2, RNASEH2B, RFX8, ZNF558, PCDH9, SLITRK6, KLRC1, MYO5C, MYBL2, NRROS, TMSB15B, SMIM30, ZNF530, TMC4, JPH2, NAALAD2, ZNF713, ZNF90, NEMP1, ZG16B, HR, CCDC138, NFYB, MATN3, GREM2, THSD7A, BORA, KAZALD1, TLX2, GDAP1L1, MTMR12, TLCD4, CDC42EP4, SOCS3, THAP10, DLGAP5, RFLNB, SARDH, PROX1, CEP68, MCM10, ADSL, EDIL3, SLCO1B1, PLAU, H2AZ1, TOX, SLC1A4, LRR1, TXLNB, ISG20, ARHGAP9, PRXL2A, SMC4, PHOSPHO2-KLHL23, SELENBP1, ZFPM2, EYA2, CARHSP1, RAP2A, AGPAT2, ATP7A, KPRP, ARL6IP6, TACO1, IGFLR1, FDX1, TRARG1, DNAH2, ZNF850, RIMS1, SPHK1, KIF3C, PPIL1, TRIM59, HESX1, FGG, KIF24, PRR16, MAP1LC3B, SNX16
Column: cddis2016196x18.xls-Down_siRNA_OS_vs_OS_2752_genes-Unnamed_5
Caption: Click here for additional data file

Paper: PMC5108308 (part 2 of 4)
